Gene lists read by software from the paper's tables and supplementary files (Rummagene). Names were converted to human gene symbols, whatever the organism studied; row order is not kept.

Genes (1161): A2ML1 AARD ABCF1 ABR ACACA ACAD8 ACAP1 ACER1 ACKR1 ACOT11 ACRBP ACSF2 ACSF3 ACSL5 ACTR3C ACTRT2 ACVRL1 ADAMTS16 ADAMTS2 ADAMTS7 ADAP1 ADARB2 ADCY2 ADCY3 ADD1 ADGRA1 ADGRB1 ADGRD1 ADGRL2 ADH6 ADPRHL1 ADRA2C AGA AGO2 AGPAT1 AHNAK AIRE AJAP1 ALCAM ALDH3A1 ALDH3B2 ALG10 ALKAL2 ALKBH4 ALLC ALOX12B ALPL ALX4 AMPH ANGPT2 ANGPT4 ANKDD1A ANKRD11 ANKRD30A ANO2 ANO9 ANP32A AOAH AP3B1 APBA2 APC AQP1 AQP12A AQP4 AQP6 ARB2A ARHGAP24 ARHGAP25 ARHGAP30 ARHGAP45 ARHGDIG ARHGEF10 ARHGEF10L ARID1B ARL4D ARMC3 ARPP21 ART4 ASB4 ASCL2 ASIC2 ASPSCR1 ASXL2 ATE1 ATG101 ATP10A ATP11A ATP2A3 ATP2B2 ATP4B ATP5MC2 ATPSCKMT ATXN1 AXL B3GAT1 B3GNT8 BACC1 BACH2 BAHCC1 BAIAP2L1 BAIAP2L2 BARHL2 BARX1 BATF BCAS4 BCL11A BCL2L11 BHLHE22 BMP4 BORCS5 BRMS1L BRSK2 BSN BTBD2 BTC C10orf105 C10orf90 C11orf21 C12orf42 C14orf180 C16orf54 C1QTNF7 C1QTNF8 C1orf226 C2 C2CD4D C3 C4BPB C6orf118 C9orf152 CA4 CA6 CACNA1C CACNA1H CACNA2D4 CACNG4 CADM1 CADM3 CALCA CALCR CALML5 CAMK2N1 CAPN5 CARD11 CASP8 CAVIN2 CBFA2T3 CCDC144A CCDC169 CCDC172 CCDC181 CCDC197 CCDC88B CCM2L CCN4 CCND1 CCND2 CCNJ CCRL2 CCZ1B CD300A CD4 CD44 CD6 CD7 CD81 CD96 CDC16 CDH10 CDH5 CDH9 CDHR1 CDKN3 CDO1 CDX1 CEBPE CELF2 CELF3 CELF4 CEP104 CFAP144 CFAP46 CFAP58 CFAP74 CFB CHAD CHD5 CHL1 CHLSN CHRM2 CHST11 CHST2 CHST8 CIDEA CILP CLDN16 CLDN25 CLDN5 CLEC16A CLEC3A CLEC6A CLIC1 CLIP4 CLN8 CLXN CLYBL CMIP CMKLR1 CMTM2 CMTM3 CNDP1 CNIH4 CNPY1 CNTNAP2 COL11A1 COL11A2 COL22A1 COL2A1 COL4A1 COL4A2 COL6A3 COMMD3-BMI1 COPS3 CORO1B CORO2B COX20 COX4I1 CPLX1 CPN1 CPT1B CPZ CRABP1 CREBBP CRHR1 CRISPLD2 CRYAB CSMD1 CSMD3 CTBP1 CTPS1 CTXN3 CUX1 CUX2 CWH43 CXCL12 CXCR5 CYP2B6 CYP2E1 CYP51A1 DAD1 DAXX DCC DCDC1 DCTD DDR1 DDX1 DDX56 DEFB131A DENND2D DENND3 DGCR8 DGKZ DGLUCY DIABLO DIO3 DIP2C DLG2 DLGAP4 DLK1 DLL1 DLL4 DLX1 DLX2 DMRT3 DNAH17 DNAJB6 DNAJC17 DOCK1 DOK6 DPEP1 DPP6 DRC5 DSCAM DSCAML1 DUSP16 DUSP4 DUSP6 DYNLT5 DYRK1B EBF1 EBF2 EBF3 EEPD1 EFCAB10 EGFL8 EGFLAM EGFR EIPR1 ELAVL4 ELF3 ELF5 ELFN1 ELMO1 EML6 EN1 ENO4 ENPP6 ENTREP2 EPHA5 EPHB6 EPRS1 ERICH1 ERICH6B ESPNL ESR1 ESYT2 EVC2 EVI5 EVX2 F11R F2RL3 FABP3 FABP7 FAM107B FAM135B FAM13C FAM167A FAM178B FAM181A FAM20B FAM20C FAM53A FAT3 FBN2 FBRS FBRSL1 FERMT3 FGF12 FGF5 FLOT1 FLRT2 FLT4 FOXA1 FOXF1 FOXG1 FOXH1 FOXL2 FREY1 FRMD4A FRMPD2 FTL FURIN FXYD4 FZD4 GABBR1 GABRA2 GABRA6 GABRG3 GABRR2 GADL1 GAK GAL3ST2 GALK2 GALNT9 GARIN6 GATA2 GATA4 GATA5 GBP4 GCM2 GCNT3 GCNT7 GDF2 GDF6 GDNF GET1 GFRA1 GIMAP8 GJA5 GJD4 GLIS2 GLRX3 GLT1D1 GNG4 GNMT GOLGA3 GOT1L1 GP5 GP6 GPATCH2 GPC1 GPIHBP1 GPR132 GPR137B GPR158 GPSM3 GPT2 GPX5 GRAMD2B GRAMD4 GRHL2 GRIA4 GRIK4 GRIK5 GRM6 GSTP1 GSX1 GSX2 H4C6 HAAO HAND1 HAND2 HCRTR2 HDAC4 HECW1 HES4 HEY2 HFE HHIP HIC1 HIGD1C HIPK2 HKDC1 HLA-B HLA-DMA HLA-DMB HLA-DOA HLA-DOB HLA-DPB1 HLA-DQB1 HLA-E HLA-G HNF4A HOPX HOXA10 HOXA7 HOXB2 HOXB3 HOXB4 HOXC4 HOXD1 HOXD10 HOXD11 HPN HPSE2 HS3ST2 HS3ST3B1 HSPB2 HSPB3 HTR1A HTR1B HTRA3 ID2 IER3 IFT140 IGF2 IGSF9B IKZF1 IL12RB2 IL17B IL17D IL20RA IL2RB IL31 INAVA INCENP INHBA INPP5A INS INS-IGF2 INSIG2 INSYN2A IQCE IRAG1 IRF2BPL IRF4 IRF8 IRS2 IRX1 IRX2 IRX3 IRX4 ISG15 ISL1 ISLR2 ITGA2 ITGA4 ITGA8 ITGAD ITGAE ITIH4 ITPRIP ITPRIPL1 IYD JAK3 JAKMIP2 JAKMIP3 KATNAL1 KBTBD11 KCNA6 KCNAB2 KCNB2 KCNG2 KCNIP3 KCNIP4 KCNJ1 KCNJ18 KCNK10 KCNQ1 KDM2B KHDRBS2 KHNYN KIAA0513 KIAA1217 KIF26A KIF5C KIFC3 KIZ KLC1 KLF11 KLF6 KLHL2 KLK11 KLK7 KNDC1 KRT19 KRT4 KRTAP15-1 KRTAP24-1 KRTAP5-9 KRTDAP LAG3 LAMA3 LAMB3 LAT LBX1 LCE2A LDB3 LGI3 LHFPL7 LHX5 LIMK1 LMF1 LMO3 LMTK1 LMX1A LOC389831 LPAR5 LPL LRFN2 LRGUK LRP5 LRRC27 LRRC43 LRRC4C LRRC52 LRRFIP1 LRRK1 LRTM2 LSAMP LTB LTB4R2 LTBP4 LY6D LY6G6C LY6G6D LY6H LYPD4 LYPLAL1 LYVE1 MACROH2A1 MAD1L1 MADCAM1 MAEA MAF MAG MAGI2 MAN1A1 MAN2B2 MAP1LC3B2 MAP1LC3C MAPK15 MARCHF10 MBP MCF2L MCIDAS MCPH1 MDFI MDGA1 MDGA2 MECOM MED10 MED12L MEF2A MEF2C MEGF10 MEGF11 MEGF6 MEIG1 MEIS1 MEIS2 MEOX1 METRNL MGARP MGMT MICA MICALL2 MITF MKI67 MLC1 MMUT MOCS1 MOG MORN1 MPHOSPH6 MPIG6B MPO MRPL23 MS4A15 MSC MSLN MSX2 MTUS2 MUC12 MUC17 MUC2 MUC21 MUC22 MUC4 MUC5B MUC6 MX2 MYBPC3 MYH13 MYL2 MYLK4 MYOM2 MYT1L NAALADL2 NALF1 NCOA4 NCOR2 NCR2 NCR3 NDUFS8 NECAB1 NECTIN4 NEDD4L NEFL NEU1 NEU4 NEURL1 NEUROG2 NFAM1 NFYA NFYC NKAPL NKD2 NKX1-2 NKX2-4 NKX3-2 NKX6-1 NKX6-2 NLGN1 NLRP6 NLRP8 NOL10 NOS1AP NOS3 NOSTRIN NOTCH3 NOTCH4 NOX4 NPTX2 NPY5R NR2E1 NR2F1 NR2F2 NRG1 NRG2 NRN1 NRXN1 NSD3 NSG1 NT5E NTM NTN1 NTSR2 NUAK2 NUDT1 NXN OBSCN OCA2 ODAPH OLFM3 OLIG2 ONECUT1 ONECUT2 OOSP2 OPCML OPRD1 OR2H1 OR4C13 OR52B4 OR56A1 ORAI1 OSBPL5 OSR2 OTOP2 OTOP3 OTOS OTP OTX1 OTX2 OVOL1 P2RY14 P4HB PACS2 PADI3 PAK6 PARD3 PARP14 PARP15 PARP8 PAX6 PAX9 PC PCBP1 PCCB PCDH1 PCDH8 PCDHA2 PCDHA6 PCDHA7 PCDHAC2 PCDHB8 PCDHGA4 PCGF3 PDCD1 PDCL2 PDE11A PDE4D PDE6C PDGFRB PDLIM3 PEBP4 PENK PERM1 PFDN6 PFKP PGAP6 PHACTR1 PHOX2B PIEZO2 PIK3R5 PILRA PINX1 PIP4K2A PITPNB PITPNC1 PITX2 PKD1 PKNOX2 PLA2G4E PLA2G4F PLA2G6 PLA2G7 PLAAT3 PLAGL1 PLCB2 PLCH2 PLEC PLEKHA6 PLEKHG4B PLEKHG7 PLXND1 PNLIPRP1 PNOC POLR1A POM121L12 POM121L2 POU2AF2 POU3F2 POU4F3 PPP1R10 PPP1R14A PPP1R18 PPP1R1B PPP1R3B PPP2R2C PRDM1 PRDM13 PRDM16 PRDM9 PRF1 PRKAG2 PRKAR1B PRKCZ PRKD2 PRKRIP1 PRMT8 PROC PROKR1 PROX1 PRR5 PRRT1 PRRX1 PRSS27 PRSS35 PRSS8 PSAPL1 PSCA PSD4 PSMA8 PSMB8 PSMD6 PSORS1C1 PSTPIP1 PTGDR2 PTN PTPN6 PTPRN2 PTPRU PTPRZ1 PXDN PYCARD QKI QTGAL RAB11FIP3 RADIL RAET1L RAMP1 RAP1GAP2 RAPGEF4 RARB RASA3 RASGRF1 RASGRP2 RASL10B RASSF1 RBFOX1 RBFOX3 RBM19 RBP5 REDIC1 RER1 RFESD RFPL2 RFX4 RGMA RGS12 RHBDD1 RIIAD1 RIMBP2 RIN2 RIPK4 RIPOR2 RNF166 RNF182 RNF213 ROBO1 RPH3A RPH3AL RPL38 RPS6KA2 RPTOR RRAGC RTL1 RTN1 RTN4RL1 RTP5 RUFY1 RUNX1 RUNX3 RXRB RYR3 SAMD11 SBNO2 SCAND3 SCARB1 SCG5 SCGB1D4 SCRN1 SDK1 SEC14L1 SECTM1 SEMA3C SEMA4A SEMA5B SEPSECS SEPTIN9 SERINC2 SERPINB5 SERPINB9 SETBP1 SETD3 SFRP2 SFSWAP SFTA2 SGCE SGK2 SH2B3 SH2D4B SH3BP4 SHANK2 SHH SHISA3 SHOX2 SIGLEC6 SIM1 SIM2 SIRPB2 SIX1 SIX3 SIX6 SKI SLAMF8 SLC12A7 SLC19A1 SLC2A3 SLC38A2 SLC39A4 SLC43A2 SLC44A4 SLC45A4 SLC4A7 SLC5A4 SLC67A1 SLC6A1 SLC6A3 SLC6A5 SLC7A5 SLC9A2 SLC9D1 SLFN11 SLFN12 SLFN13 SLITRK1 SLITRK3 SMAD6 SMAD9 SMOC2 SNAPC1 SND1 SNTG2 SNX16 SNX8 SOCS1 SORBS2 SORCS2 SORL1 SOX1 SOX7 SOX8 SP6 SP8 SPACA7 SPAG6 SPATA13 SPATA19 SPATA2L SPATS1 SPDYC SPECC1 SPIRE2 SPNS1 SPOCK2 SPPL3 SPRR1A SPRR4 SPRY2 SRGN SSTR4 ST6GALNAC1 ST8SIA5 STAB2 STING1 STK10 STK32C STMND1 STOX2 STX2 SULF1 SV2A SYBU SYNPR SYT1 SYT6 SYT8 SYTL1 TAC1 TACC2 TAL1 TAP1 TAP2 TBC1D16 TBCD TBR1 TBX15 TBX21 TBX3 TBX5 TBXAS1 TBXT TCAF1 TCERG1L TCF19 TCIRG1 TDRD10 TDRD5 TECPR1 TEDC1 TELO2 TERT TESC TESPA1 TEX22 TEX29 TFAP2B TFAP2D THAP5 THBS2 THSD7A THSD7B THY1 TIMP2 TLL2 TLX1 TMCC3 TMEM100 TMEM121 TMEM125 TMEM132C TMEM139 TMEM161B TMEM17 TMEM174 TMEM18 TMEM218 TMEM232 TMEM26 TMEM33 TMPRSS13 TMPRSS4 TMPRSS6 TNF TNFRSF1B TNFRSF4 TNFSF13B TNK2 TNNC1 TNNI2 TNXB TPCN2 TPO TPSD1 TPSG1 TPST2 TRAPPC12 TRAPPC9 TREX1 TRIL TRIM10 TRIM15 TRIM29 TRIM31 TRIM39 TRIM40 TRIM61 TRIML1 TRPV6 TSC22D4 TSHR TSPAN18 TSPAN32 TSPAN4 TSPAN9 TTLL3 TTLL6 TTLL7 TTYH3 TUBA3E TXNIP UACA UBB UBD UBE2I UBE2QL1 UBE3B UBE3C UBL4B UBQLN3 UGT1A10 UGT3A1 UGT3A2 UNC13C UNC13D UNC5B UNC5CL UNC5D UNCX UNK USP28 USP31 USP6NL UVSSA VARS1 VAV1 VAX1 VAX2 VENTX VIPR1 VIPR2 VPS52 VRK1 VRTN VWA7 WARS2 WDR4 WFDC1 WNT5A WSCD2 WT1 XAF1 XPNPEP1 XXYLT1 YPEL5 ZAP70 ZBTB12 ZBTB9 ZC3H12D ZCCHC24 ZCWPW1 ZDHHC14 ZDHHC24 ZDHHC7 ZFAND3 ZFHX4 ZFP36L2 ZFP42 ZFPM1 ZFYVE28 ZIC1 ZIC2 ZIC4 ZNF154 ZNF177 ZNF184 ZNF282 ZNF311 ZNF350 ZNF423 ZNF469 ZNF518B ZNF611 ZNF621 ZNF624 ZNF697 ZNF716 ZNF80 ZSCAN23
Column: peerj-08-8196-s002.txt--gene
Caption: DMR  Click here for additional data file

Paper: PMC6953351
